Source: Rummagene, which extracts columns of genes from supplementary tables. Genes are given as human symbols even where the study used another organism, and not in the table's order.

Genes (6): CYBB DUOX1 DUOX2 NOX1 NOX3 NOX4
Column: v1.xml-TABLE_I-NOX

Paper: PMC3139819
